Source: Rummagene, which extracts columns of genes from supplementary tables. Genes are given as human symbols even where the study used another organism, and not in the table's order.

Genes (29): ADAMTS13 B2M BMP2 C4BPA CFH CFI CP CRP CXCL8 EDN1 FGA FGB GP1BA HFE HP IFNG IL10 IL1B IL1RN IL6 IL6R MTHFR SERPINE1 TF TFRC TLR3 TLR4 TNFRSF1A TNFRSF1B
Column: v1.xml-Table_1-Phenotype_Grouping_Candidate_Gene

Genes (11): ADAMTS13 B2M BMP2 C4BPA EDN1 GP1BA IL1RN IL6R TFRC TLR3 TLR4
Column: v1.xml-Table_3-Unnamed_1

Genes (9): B2M C4BPA EDN1 GP1BA IL1RN IL6R TFRC TLR4 TNFRSF1A
Column: v1.xml-Table_4-Unnamed_1

Paper: PMC11318523
